Paper: PMC10047295
Gene lists read by software from the paper's tables and supplementary files (Rummagene). Names were converted to human gene symbols, whatever the organism studied; row order is not kept.

Column: cells-12-00960.nxml--Name
Caption: Cancer cell lines (as described in **Table 1**)  qPCR primer and probe sequencesHSPB8HSP90AA1HSP90B1HSPB1HSPA1AHSPA6HSPA8HSPA9TP53ACTBGAPDH:
Genes (10): ACTB, HSP90AA1, HSP90B1, HSPA1A, HSPA6, HSPA8, HSPA9, HSPB1, HSPB8, TP53
